Paper: PMC8064208
Gene lists read by software from the paper's tables and supplementary files (Rummagene). Names were converted to human gene symbols, whatever the organism studied; row order is not kept.

Column: aging-13-202950-s039.xlsx-Sheet1-Supplementary_Table_37_Blood_proteomics_differential_expression_results_all_strata
Caption: 737 RRA blood candidates, only 38 were present in the ADDN blood proteomic data (**Supplementary Table 37**)
Genes (38): PRDX1, IGFBP6, LSAMP, CTSS, HSP90AA1, CTSD, HBEGF, DKK3, ANGPTL3, FCGR2B, SOD1, GDI2, METAP2, PRKCZ, APP, NACA, AIF1, ECM1, UFC1, CDK2, CD209, RPS27A, CST3, MAPT, MAPK8, CHEK2, PLAUR, IDUA, TNFRSF9, ERBB2, IL6, NCK1, FABP5, SEZ6L2, ALDOA, CFI, CLU, SFTPD

Column: aging-13-202950-s041.xlsx-Sheet1-Supplementary_Table_39_Cortex_snRNAseq_differential_expression_analysis
Caption: (astrocytes, microglia, oligodendrocytes and oligodendrocyte precursors) within the same APOE stratum (Figure 6 and **Supplementary Table 39**)
Genes (999): AKAP6, PTK2B, COLGALT2, ERAP2, NTPCR, MAP1S, ZNF264, CST3, OXR1, USP16, PSME3, DCUN1D1, DUOX2, ATF3, ALPK1, PAPOLA, SNX6, RBMS2, ATXN1, METTL9, EIF2B3, RASGRF1, SAP130, EIF5A2, DENND11, CLU, PARD3B, LGALS8, CHST6, MOV10, VCAN, ELF3, ANKRD50, USP7, CD83, TAOK1, GAS7, HEXIM1, PLEKHM3, CEP135, PDE4B, DSC2, TNIP1, CACNB2, CCHCR1, ABCA9, MUTYH, CARTPT, PDCD2, CDC27, CENPB, CAPRIN1, SKIC8, WDR6, SFTPD, VPS37C, MAPK8, RUFY3, MDP1, VWC2, E2F7, ATP6V1D, WWOX, BIN1, DONSON, UHRF1, PRKAA2, GPRC5B, ENC1, DNASE1, MXD4, ZNF440, SREK1, IL6, HOOK3, GMFG, LTBP3, DDX59, PDLIM5, TNPO1, EIF1B, NFIB, MTUS1, PHAX, TMEM144, ITGB1, RELB, NFAT5, CDK9, JDP2, ZC3H15, CDK13, CFAP68, NFATC3, ADD1, STOML1, LMOD1, SEZ6L2, HOXB7, LAPTM4B, GTPBP10, KCNK5, TRIM45, PHF21A, SNRPN, TRIM38, DDAH2, PALLD, NKX6-1, BCL2L2, IL4I1, GFAP, SLC4A9, WNT2B, ESYT2, NCS1, MAGI1, SF3B4, ST3GAL3, TMEM132D, MPZL2, SLC16A9, DPY19L4, ARSG, VHL, PTPRA, CASP8, SLC24A4, EXOC6, CEP15, POLD3, MDM4, HSPB3, SERPINI1, TSPAN14, CIRBP, ACP1, VTA1, RIMS2, CNOT3, ATP5IF1, GATM, AP2A1, PROK2, VEGFC, MAF, CCDC50, CNIH3, APP, PNKP, ACVR1B, TAF6L, CRH, ZNF655, POLR1E, ADAMTS2, CIAO3, RTN4IP1, ELMO3, ASPHD1, KLK7, PRKAR2A, POU2F2, DYRK2, ABCC3, PGR, SCAMP1, FKBP14, MMD, FOLR1, COX18, STK33, GPR161, MSI2, SLC35E2B, ETV1, TNS1, IKBKB, IGFBP6, C1orf87, ANAPC4, CD86, MARVELD3, MS4A6E, TTN, SAMD4B, CSRP1, SPPL2C, LRRC8E, TLCD3B, RC3H2, MEFV, ZFP64, CMAS, SLC25A4, B3GALNT1, BCAT1, PLCD3, KRT17, NTRK2, IL17RE, GCC1, ARNT, PRKAR1B, AKAP11, PAQR5, DOCK7, DEXI, SDC4, KIFC3, FBXL2, FAM181B, ROM1, AP1S1, SLC25A3, TCF7L2, WWP2, PTH2R, NCF4, MKLN1, DCLK1, STAT5B, TTF2, MFAP3L, ZMYM2, CD22, ZBTB6, CD2AP, DUOX1, SGCD, LSM14A, TMPO, GAP43, ANKRD40, PRR11, NKTR, CCDC78, AK2, PATL1, ALDOA, MACF1, NVL, EDNRB, SUB1, MSH3, PLEKHM1, R3HDM1, ACSL6, LRFN1, CREB1, VKORC1L1, CLN5, ICA1, DUSP12, KAT6A, SLC41A2, GART, HYCC2, VPS37B, IL1RAP, WDR26, CEP57, RSAD1, GPR22, ABLIM1, COX14, ERGIC1, TRNAU1AP, PPM1M, TJAP1, NIN, ZNF217, PALM2AKAP2, CD46, SLC12A4, GSN, RHOH, ZHX1, SLC35D1, CYCS, FCGR2B, SRPK2, EGFR, EML3, PHF11, MRPL35, PPIH, HERC4, FMNL2, NEUROD6, LNPEP, SLC30A3, OSBPL10, GAB2, LTBR, PLAAT3, EN1, IFNLR1, RSBN1L, MTPAP, TEX38, FARP2, BCKDHB, AP2S1, VASH1, ILF3, PIP5K1B, FAM193A, AFF4, MRTO4, VPS53, RNPEP, MAPT, DUOXA1, MYLIP, HNRNPA1, GORAB, PGM2L1, SRGAP1, ANKHD1-EIF4EBP3, FRAS1, RIN3, NAV2, APC, GGH, JMJD8, TAOK2, ADARB1, YIPF5, DNAJC27, MCOLN2, LYSMD2, SLCO3A1, CCL5, SYNJ2, CRHR1, ZC3H14, ENSA, CDKL2, TP53INP1, CALD1, SLC9A9, RPRD2, APAF1, PTOV1, QSER1, ARHGAP17, STIM2, WLS, ANKH, SORBS2, PEX5L, TBC1D31, AHI1, ST7L, LDLRAD3, ZNF44, TLR9, CDK2AP1, CALCB, ZBTB26, MBOAT1, ETV6, USP2, SPATA7, GPR27, KTN1, DDHD1, KIF6, ANK3, ZNF500, VAT1L, EVI5L, FBN1, GOLPH3L, OSBPL8, NARS2, MTHFD2, CEP68, CDS1, ZNF789, MBP, ZDHHC23, MUC6, USP14, BOLA2, MS4A2, PTCH2, FCRLA, RBBP4, S1PR3, LCAT, LDLR, RBPMS2, SLC47A2, CLTA, RBBP5, PHYHD1, RRBP1, CYB561, MCM3, DNAJC6, PRICKLE4, MCM7, NDUFA2, SYNGR1, CR1L, PPM1J, CD59, CLPTM1, FGFR1, SNAPC3, GABRA2, UBN1, SMG9, SEC24D, TMT1A, NMRK1, HLF, CYB5B, RELA, HSPA12B, SOAT2, JADE1, WDR82, HNRNPD, CCNY, NDST3, TRIM4, SLC7A2, SRSF1, MITF, PHF10, CHRNA9, FIG4, KPNA1, CRTAP, LST1, DNALI1, LRIG3, USP25, MED25, DKK3, INPP4A, CTSZ, BCL2L1, GALNT11, TESC, SUSD4, CDIPT, GSE1, BDNF, ZNF226, RHOBTB3, KALRN, SRGAP3, FST, RAB2A, OTUD4, PLCH1, DPYSL4, UBE3A, CD44, ENDOD1, ZC3H7B, SMDT1, TBC1D7, NDUFA5, MAML2, DCLRE1C, C1orf52, COX15, MRPL19, GPM6A, CAMK2B, MAP1B, XRCC5, MARCHF6, LANCL2, LRRC1, ZC3H7A, ZNF215, PDIA3, TNIP2, MED29, DLGAP4, SCARA3, UNC13A, DYNC2LI1, WWTR1, ATF7IP, BTF3L4, AHNAK, SLC25A16, ALPK2, MRPL57, NUDT21, CD5, ING3, CNNM2, ZBTB20, ZNF75A, FBP1, SIN3A, ALDH1B1, TFAP2A, FAM162A, SNTB2, IBA57, RASSF1, SLC44A1, NSUN4, HDGF, BCL6, CRTC3, SCLT1, LUC7L3, CDC25B, OVOL2, TIMM17A, MYO5A, HLA-DRA, MTMR11, CERT1, TAF1C, METTL14, MPHOSPH8, CAPS, LAMC1, PLEKHB2, WAC, ZNF254, C1orf226, ASB4, GDF3, DUSP1, RTN3, CEP290, CTSS, FCRLB, BAD, TNRC6A, RBBP9, AP5S1, ARK2N, SEC22A, ANTXR1, DSTYK, PAK2, NSL1, ZNF22, USP47, FBXW8, SCD5, CASS4, RBM6, NDUFB5, INIP, COPA, ZNF638, PAK1, CALM3, AGFG2, DNAJC18, KIAA0930, RPLP0, ABCD4, UNC5B, BOLA1, RAB7A, CD209, ME3, TRIM5, SLC20A2, ADAD2, NT5DC2, EIF4E3, RNF152, ANKS1B, KIN, DNAJC7, KLF12, ELOVL6, SLC35F3, MCL1, ANKRD44, FKBP7, APOC1, PTPN14, OCIAD2, KANSL1, PPHLN1, GRK4, AKAP8L, MPPED2, MRPL24, LRRFIP1, TCF3, B3GAT3, SP1, DIP2B, DYNLRB1, PIAS2, TNFRSF11A, LYST, METTL15, TMEM237, RCHY1, PPP4C, NAV1, RBIS, NDUFB3, ATP6V0E1, UBE2T, FN1, EPB41L1, HCRTR2, DCTN6, DOCK9, THUMPD1, XPNPEP3, ABHD2, KATNB1, UBE2D3, ZNF302, PICALM, TCAP, NME1, ASH1L, SLC39A10, HBEGF, TMEM169, G3BP2, EMP3, INO80C, PEDS1-UBE2V1, ISYNA1, TMEM163, STYX, FRYL, TNXB, ITGB8, PLAUR, RASGRP3, NEBL, ITGB5, C9orf152, VEZF1, ALDH5A1, RHOC, SCN2B, SERP1, SLC25A1, BRWD1, GFM1, SMOX, ATPAF1, EPC1, FAM163A, GSPT1, CMC1, ALMS1, DNAJB1, ATM, SLC43A3, SULT4A1, BPHL, RPH3A, IL11RA, PRDM1, SACK1A, AFG2B, UBE2F, COXFA4L3, JAM2, GNB5, DMPK, CSTF3, NEGR1, RGS12, ERBB2, KANK2, POU3F2, PYY, ITSN1, ZFP36L2, CLK4, ZSWIM4, MTMR6, SCFD2, MAFF, CLEC5A, PIK3C2B, ZNF577, PCSK1, LEPROTL1, ATP6V1G2, ACTR2, PPM1F, AP2A2, SMO, IQGAP1, SORD, CLEC4M, FGFR1OP2, SLC6A19, RAD54L2, CSNK1A1, CCKBR, ITPKB, CFLAR, TSKU, MEF2C, PTPRO, FZD3, ZHX3, AGBL5, MAP4K4, DDR2, DENR, DENND5B, ATG4B, MXI1, NRP2, CTBP2, SCN11A, SLC25A35, PURA, PLEKHA3, HTR1E, FANCD2, KANK1, ABCB1, SST, N4BP2L1, SECISBP2L, CELF1, NUDT6, KCTD13, MTMR3, ABCB4, ACTR6, HS3ST5, PCK1, STK17B, MACROH2A1, WNT3, ERAP1, CAPZA1, PEX19, PML, CBX5, SMIM19, TNFRSF21, GBP1, AAGAB, PSIP1, ZNF207, CERS1, PKD2, GIMAP5, LRRFIP2, MDFIC, EPHX2, NRGN, RIMS3, GUCY1A2, NIBAN2, FANCI, SEMA4B, FXR1, BCAP29, SYNPO2, RAPGEF2, COL3A1, DNAJC5, QTMAN, TSPAN3, ITGA5, LGALS13, PLCE1, EID1, TBX6, PPM1L, SEC23B, SLAIN2, POLDIP3, CREM, SUMO3, MS4A4A, SNCA, ARL17B, PCBP2, SMARCC2, HNRNPH1, HFE, RRP12, GPR146, H2BC5, AGBL3, SYS1, CHD4, PIP4K2A, SPOP, ARHGEF10, ZNF362, CYP4V2, TMEM33, SCAF4, IRGC, PGAM1, PBOV1, RTF2, SSH3, RBM33, ZNF136, NCALD, RBMS1, PPP2R2A, C17orf58, AEBP1, CACNB1, RBPMS, ADCYAP1, RGS4, F12, WNK4, PPFIA1, FBXL16, GABRB3, RASL11B, PPM1A, ERG, CERS5, HECW2, FOXJ3, SMYD2, ATXN7L1, LSM2, CIITA, RALGAPA2, CFI, HS2ST1, KCNQ3, MSRB3, MAVS, DLK2, FEZF2, DST, NSF, ADGRL2, SPAG9, MAP3K13, HP1BP3, NFKB1, EHD1, EFCAB14, SV2A, CPD, STMN1, LRRC20, RNF144B, JPH2, FBXL4, SLC8A1, ZNF281, ZNF397, CBX3, RNF187, NADK, LETMD1, DLG2, CD28, SPEF1, MS4A6A, LARP7, MEGF6, RABGAP1, CDK14, GATAD2A, MYOT, MUC4, EWSR1, CYSTM1, EXTL3, NCOA7, TFCP2, RSF1, PELI1, ZNF148, CALN1, AKT3, BMP1, SH3PXD2A, ITGB4, ARHGEF7, DENND4C, WDR24, MTHFD2L, EEIG2, MED13L, GNB1, AQP9, HIRA, ELF1, PFDN4, RHOQ, RAPGEF4, ABCC10, TMCC1, DNAAF5, BICD1, INTS9, FBP2, CHMP4B, SEZ6L, CENPF, UBASH3B, FBXO16, CDC42, CACNA1A, EFCAB6, EPCIP, CHDH, OPA1, U2SURP, ACER3, SPEN, MDH2, ATXN3, SLC16A5, POLR3F, FBXO24, ZNF532, INTS5, LILRA5, LMO4, GUCA1C, MARK1, FAM3C, ARHGAP35, SYNE3, SRD5A1, C1QTNF7, RALB, CR1, SCG3, DLG1, EID2B, MIMS1, PDIA4, PDE5A, BDH2, CDC42EP4, SLC30A4, NAP1L5, GANAB, SLC25A37, RBM8A, APOE, TUBB2A, NIPSNAP1, PCDHB15, PXDC1, MYO9B, PEX5, PLEKHG1, CPM, RERG, PAWR, FBXW7, SNCG, PTTG1IP, TNFRSF11B, USP35, IRGQ, TOMM40, POGK, CUL2, STX16, PTBP1, ZCCHC4, POLR1D, ZMIZ2, CDC42SE1, SNX3, SORBS1, NTNG1, LRP8, NRSN1, MYH10, SHC3, MED1, NIPBL, LY6G5C, CEMIP, TWF2, CSTF1, ACACB

Column: aging-13-202950-s040.xlsx-Sheet1-Supplementary_Table_38_Cortex_proteomics_meta-analysis_all_strata
Caption: evidences of association (p<0.05) in at least one stratum or in the unstratified analysis (**Supplementary Table 38**)
Genes (233): ARHGAP35, PPP3R1, AP2A1, STMN1, RBBP4, FBXL16, UBE2V1, PFDN4, ANKS1B, EIF4G1, FXR1, HP1BP3, SLC25A4, BPHL, RALB, BCAP29, FAM162A, BTF3L4, BCAT1, COPA, PIP4K2A, PGM2L1, SNX6, SLC25A3, GAS7, NDUFA7, AK2, G3BP2, PTK2B, SLC44A1, SCAMP1, DDAH2, CST3, BOLA2, PPFIA1, SUMO3, OSBPL8, SRSF1, PRKAA2, GABRA2, CUL2, DCLK1, CLTA, ADD1, ISYNA1, ENSA, PGAM1, VPS53, ATP6V1D, DCUN1D1, DLG2, NCALD, CD59, SYNGR1, TWF2, TMPO, HNRNPH1, CAPZA1, SEZ6L2, APOE, RAPGEF2, OPA1, LANCL2, DENR, GFAP, DLG1, SUB1, DIP2B, IQGAP1, GAP43, GART, TMEM33, RNPEP, USP7, VAT1L, RHOC, ITGB8, GPM6A, CAMK2B, SLC8A1, EIF1B, RAB7A, ANK3, ALDH5A1, RABGAP1, EGFR, CMAS, MYH10, USP14, NEBL, PCBP2, XRCC5, RBBP9, LAMC1, ENDOD1, RTN3, NDUFB5, PDIA4, TMT1A, ALDOA, BDH2, PPM1A, HSPA12B, PRKAR1B, KTN1, TAOK1, ARHGEF7, DNAJB1, PPM1F, SV2A, RAPGEF4, SNX3, MBP, KPNA1, SULT4A1, SNRPN, CDC42, GSN, HNRNPA1, SRGAP3, TNPO1, HNRNPD, SCG3, PAK1, ATP6V1G2, RPH3A, RAB2A, GABRB3, UNC13A, ILF3, NSF, STUB1, CBX3, BCKDHB, BIN1, CIRBP, KRT17, CAPRIN1, MAPK8, DYNLRB1, ATPAF1, PTPRA, MARK1, EWSR1, NCOA7, HOOK3, ABLIM1, GNB1, PICALM, OXR1, GMFG, TESC, CLU, RPLP0, MACROH2A1, AKT3, CDK14, TNS1, MACF1, CYB5B, PRKAR2A, TTN, PAK2, MAPT, FMNL2, ITGB1, SORD, SMARCC2, DST, ACP1, SKIC8, GNB5, PSIP1, AP2S1, EHD1, NME1, MAP1B, PDLIM5, SLC30A3, NIPSNAP1, ME3, PPP4C, PPP2R2A, MDH2, NEGR1, ACTR2, MYO5A, VTA1, RUFY3, ESYT2, MAP4K4, SORBS1, NDUFB3, AP2A2, PDIA3, CALD1, SNCG, SLC25A1, NDUFA5, NUDT21, SCN2B, APP, ACSL6, GSPT1, SNCA, CHMP4B, VCAN, CYCS, EPB41L1, NTRK2, GATM, TUBB2A, NCS1, NRGN, GANAB, DPYSL4, ATP5IF1, HDGF, GUCY1A2, RRBP1, PURA, DNAJC5, AHNAK, SRPK2, CSRP1, IRGQ, SYNJ2, INPP4A, DNAJC6, ITSN1, NDUFA2, MAP1S, CD44

Column: aging-13-202950-s020.xlsx-Sheet1-Supplementary_Table_18_Stage_I-III_stratified_gene_level_meta-analysis_results_Stage_I-II_for_known_AD_genes_all_strata
Caption: (ranks 26 and 3 respectively), whereas BIN1 was ranked first in the APOE3 stratum (**Supplementary Table 18**)
Genes (49): ABI3, SLC24A4, ABCA7, PIP, HS3ST1, ECHDC3, TREM2, IQCK, RIN3, CLU, DSG2, BIN1, FNDC3A, SHARPIN, MS4A4E, PRKD3, ADAM10, NDUFAF6, KCNH6, ADAMTS1, MS4A6A, SPI1, PLCG2, APOE, FERMT2, TAP2, CASS4, NYAP1, TREML4, SORL1, NME8, MEF2C, FST, ACE, PICALM, WWOX, CHRNE, CD2AP, STYX, NDUFAF7, ADAMTS20, IL34, CR1, HLA-DRB1, PSMB8, CD33, EPHA1, PTK2B, SPPL2A
